Paper: PMC13601788
Source: Rummagene, which extracts columns of genes from supplementary tables. Genes are given as human symbols even where the study used another organism, and not in the table's order.

Column: DataSheet7.pdf-0-Unnamed_0
Genes (15): BACH1, ETV6, FOSL2, JDP2, KLF6, MEF2A, MITF, NFATC1, NFE2L2, NFKB1, PRDM1, RFX8, RUNX1, STAT3, TCF4

Column: DataSheet4.pdf-0-TBC1D4
Genes (9): ARHGAP10, CAMSAP2, IL32, PLCL1, PPARGC1B, RASAL2, SLC16A7, STRBP, XPR1

Column: DataSheet4.pdf-1-DNM3NAV2
Genes (11): ANKH, BAMBI, FILIP1L, MAST4, MTAP, PAM, PTPRM, RETREG1, RNLS, SH3PXD2A, UST

Column: DataSheet4.pdf-2-PPP1R14B
Genes (18): BLTP3A, CEMIP2, CPEB4, DENND1B, FAM20C, GLUD1, JADE1, MMP19, MSI2, NEDD4L, OTUD4, RNF145, SIPA1L2, SOX4, ST3GAL6, TULP4, UBAP2, UBTD2

Column: DataSheet6.pdf-0-45
Genes (15): AK5, ANKH, BAMBI, FAM20C, FILIP1L, IL32, JDP2, MMP19, PDLIM5, PPP1R14B, RETREG1, RNLS, SOX4, ST3GAL6, TBC1D4

Column: Table1.xlsx-S3_Exclusions-symbol
Genes (386): ACTA2, AHSP, ALAS2, ALPL, APOD, AQP1, ATF3, BGLAP, BIRC5, CADM1, CCNB1, CCNB2, CD19, CD2, CD27, CD28, CD34, CD3D, CD3E, CD3G, CD4, CD7, CD79A, CD79B, CD8A, CD8B, CDH1, CDH5, CDK1, CENPA, CENPF, CFD, CLDN5, COL1A1, COL1A2, COL3A1, COL6A1, COL6A2, COL6A3, CTHRC1, DCN, DERL3, DNAJA1, DNAJA2, DNAJA3, DNAJA4, DNAJB1, DNAJB11, DNAJB12, DNAJB13, DNAJB14, DNAJB2, DNAJB4, DNAJB5, DNAJB6, DNAJB7, DNAJB8, DNAJB9, DNAJC1, DNAJC10, DNAJC11, DNAJC12, DNAJC13, DNAJC14, DNAJC15, DNAJC16, DNAJC17, DNAJC18, DNAJC19, DNAJC2, DNAJC21, DNAJC22, DNAJC24, DNAJC25, DNAJC27, DNAJC28, DNAJC3, DNAJC30, DNAJC4, DNAJC5, DNAJC5B, DNAJC5G, DNAJC6, DNAJC7, DNAJC8, DNAJC9, DUSP1, EGFL7, EGR1, ELANE, ELF3, EPCAM, FLT1, FN1, FOS, FOSB, GATA2, GNLY, GP9, GSN, GYPA, GZMB, GZMK, HBA1, HBA2, HBB, HBD, HMGB2, HSP90AA1, HSP90AB1, HSP90B1, HSPA12A, HSPA12B, HSPA13, HSPA14, HSPA1A, HSPA1B, HSPA1L, HSPA2, HSPA4, HSPA4L, HSPA5, HSPA6, HSPA8, HSPA9, HSPB1, HSPB2, HSPB3, HSPB6, HSPB7, HSPB8, HSPBAP1, HSPBP1, HSPD1, HSPE1, HSPG2, HSPH1, IBSP, IER2, IFT25, IL7R, ITGA2B, JCHAIN, JUN, JUNB, JUND, KDR, KGD4, KIT, KLRB1, KLRC1, KLRD1, KLRF1, KRT14, KRT17, KRT18, KRT19, KRT5, KRT7, KRT8, LCK, LUM, MCM2, MCM3, MCM6, MGP, MKI67, MPO, MRPL1, MRPL10, MRPL11, MRPL12, MRPL13, MRPL14, MRPL15, MRPL16, MRPL17, MRPL18, MRPL19, MRPL2, MRPL20, MRPL21, MRPL22, MRPL23, MRPL24, MRPL27, MRPL28, MRPL3, MRPL30, MRPL32, MRPL33, MRPL34, MRPL35, MRPL36, MRPL37, MRPL38, MRPL39, MRPL4, MRPL40, MRPL41, MRPL42, MRPL43, MRPL44, MRPL46, MRPL47, MRPL48, MRPL49, MRPL50, MRPL51, MRPL52, MRPL53, MRPL54, MRPL55, MRPL57, MRPL58, MRPL9, MRPS10, MRPS11, MRPS12, MRPS14, MRPS15, MRPS16, MRPS17, MRPS18A, MRPS18B, MRPS18C, MRPS2, MRPS22, MRPS23, MRPS24, MRPS25, MRPS26, MRPS27, MRPS28, MRPS30, MRPS31, MRPS33, MRPS34, MRPS35, MRPS5, MRPS6, MRPS7, MRPS9, MS4A1, MT-ATP6, MT-ATP8, MT-CO1, MT-CO2, MT-CO3, MT-CYB, MT-ND1, MT-ND2, MT-ND3, MT-ND4, MT-ND4L, MT-ND5, MT-ND6, MYH11, MZB1, NCAM1, NCR1, NKG7, PCNA, PDGFRA, PDGFRB, PDPN, PF4, PLVAP, POSTN, PPBP, PRF1, PRTN3, RAMP2, RPL10, RPL10A, RPL10L, RPL11, RPL12, RPL13, RPL13A, RPL14, RPL15, RPL17, RPL18, RPL18A, RPL19, RPL21, RPL22, RPL22L1, RPL23, RPL23A, RPL24, RPL26, RPL26L1, RPL27, RPL27A, RPL28, RPL29, RPL3, RPL30, RPL31, RPL32, RPL34, RPL35, RPL35A, RPL36, RPL36A, RPL36AL, RPL37, RPL37A, RPL38, RPL39, RPL39L, RPL3L, RPL4, RPL41, RPL5, RPL6, RPL7, RPL7A, RPL7L1, RPL8, RPL9, RPLP0, RPLP1, RPLP2, RPS10, RPS11, RPS12, RPS13, RPS14, RPS15, RPS15A, RPS16, RPS17, RPS18, RPS19, RPS19BP1, RPS2, RPS20, RPS21, RPS23, RPS24, RPS25, RPS26, RPS27, RPS27A, RPS27L, RPS28, RPS29, RPS3, RPS3A, RPS4X, RPS4Y1, RPS5, RPS6, RPS6KA1, RPS6KA2, RPS6KA3, RPS6KA4, RPS6KA5, RPS6KA6, RPS6KB1, RPS6KB2, RPS6KC1, RPS6KL1, RPS7, RPS8, RPS9, RPSA, RUNX2, SATB2, SMC4, SP7, SPARC, SPP1, STMN1, TAGLN, TCL1A, THY1, TOP2A, TUBB1, TYMS, UBE2C, VWF, XBP1

Column: Table1.xlsx-S4_74GeneEvidence-symbol; Table1.xlsx-S4_74GeneEvidence-ensembl; Table1.xlsx-S6_GeneEffects-symbol; Table1.xlsx-S8_Clusters-symbol
Genes (73): ACTN2, AFF1, AK5, ANKH, APP, ARHGAP10, BAMBI, BLTP3A, CAMSAP2, CCNYL1, CDK6, CEMIP2, COL27A1, CPEB4, DENND1B, DNM3, DTWD2, EFL1, EXT1, F5, FAM20C, FILIP1L, GBE1, GLUD1, IL32, JADE1, JDP2, MAST4, MDFIC, MMP19, MSI2, MTAP, MYO1D, MYO1E, NAV2, NEDD4L, OTUD4, PAM, PAPSS2, PDLIM5, PLCL1, PPARGC1B, PPP1R14B, PRKCH, PTPN1, PTPRM, RASAL2, RBFOX2, RETREG1, RFX8, RMND5A, RNF145, RNF19B, RNLS, RUNX3, SELENOI, SFMBT1, SH3PXD2A, SIPA1L2, SLC16A10, SLC16A7, SOX4, ST3GAL6, STRBP, TARBP1, TBC1D4, TIAM1, TMEM181, TULP4, UBAP2, UBTD2, UST, XPR1

Column: Table1.xlsx-S7_CrossDetection-gene; Table1.xlsx-S7_DetectionSummary-gene; Table1.xlsx-S10_GeneSpatial-gene
Genes (6): EXT1, FAM20C, PAPSS2, SLC16A10, ST3GAL6, UST

Column: Table1.xlsx-S9_GRN-TF; Table1.xlsx-S9_GRN_LODO-TF
Genes (20): BACH1, ETV6, FOS, FOSL2, JDP2, JUN, KLF6, MAFB, MEF2A, MITF, NFATC1, NFE2L2, NFKB1, PRDM1, RFX8, RUNX1, RUNX3, SPI1, STAT3, TCF4

Column: Table1.xlsx-S10_GSE293065_Results-score; Table1.xlsx-S10_GSE293065_Patients-score; Table1.xlsx-S11_Tractability-candidate; Table1.xlsx-S12_DecontX_Results-score; Table1.xlsx-S12_DecontX_Donors-score
Genes (5): EXT1, FAM20C, PAPSS2, RFX8, UST

Column: Table1.xlsx-SD_SFig10_RANKL-gene
Genes (5): CSF1, CSF1R, TNFRSF11A, TNFRSF11B, TNFSF11

Column: Table1.xlsx-SD_SFig10_LIANA_In-ligand_complex
Genes (9): COL1A1, COL1A2, LGALS1, MMP9, NECTIN1, S100A8, S100A9, TIMP1, VIM

Column: Table1.xlsx-SD_SFig10_LIANA_In-receptor_complex
Genes (6): CD44, CD63, CD68, ITGB1, NECTIN4, PTPRC
